Paper: PMC7470478
Gene lists read by software from the paper's tables and supplementary files (Rummagene). Names were converted to human gene symbols, whatever the organism studied; row order is not kept.

Column: tlsr-31-2-145.nxml--Measurement_number
Caption: measured using Mitutoyo digital callipers at 0.00 ± mm following Sherely’s (1996) (Fig. 2, **Table 1**)  Abbreviations and descriptions of Pachychilidae shell morphometrics according to Sherely (2006)C1C2C3C4C5C6C7C8C9C10C11C12C13C14
Genes (9): C12orf57, C2, C3, C4A, C5, C6, C7, C9, SUPT20H
